Paper: PMC9043854
Source: Rummagene, which extracts columns of genes from supplementary tables. Genes are given as human symbols even where the study used another organism, and not in the table's order.

Column: Table_1.XLSX-Sheet1-Gene_Symbol
Caption: Details of the primers designed to amplify these 11 genes have been presented in **Supplementary Table 1**  Primers for quantitative real-time polymerase chain reaction (qRT-PCR)  Click here for additional data file
Genes (11): DNAJB2 RB1 YTHDF2 RBM15B FTO FOS ALKBH5 METTL16 COPS2 RBM15 HES1
